Source: Rummagene, which extracts columns of genes from supplementary tables. Genes are given as human symbols even where the study used another organism, and not in the table's order.

Genes (60): NNMT, EGFR, CXCL2, SLC1A4, NCF2, HMOX1, MTOR, PEBP1, CD44, TRIB3, GCH1, MUC1, ACSL4, PSAT1, ASNS, HILPDA, BNIP3, PROM2, AKR1C2, CAV1, MIOX, MT3, ALOX5, CDO1, PLIN2, HSPB1, SLC7A11, RRM2, AKR1C1, MT1G, GABARAPL1, NOX4, PCK2, ALOX12, SLC2A1, HAMP, SLC2A3, TAFAZZIN, ENPP2, ALOX15B, BID, ATF3, VEGFA, CYBB, TFR2, SCD, PTGS2, ALB, DDIT4, TF, ACO1, CA9, PML, CDKN2A, GPT2, CHAC1, SLC2A12, ACSF2, AURKA, STEAP3
Column: Table6.XLSX-Figure_1b-Tag
Caption: Click here for additional data file

Genes (59): CHAC1, ALOX15B, PCK2, ASNS, PML, BNIP3, MUC1, TFR2, DDIT4, SLC1A4, PLIN2, ACO1, EGFR, CDO1, AKR1C2, ATF3, ENPP2, ACSL4, PROM2, PTGS2, NNMT, CAV1, HILPDA, BID, PEBP1, MIOX, SLC2A1, HAMP, CXCL2, SLC2A3, HSPB1, ALOX12, AKR1C1, MTOR, GCH1, SLC2A12, CYBB, PSAT1, MT3, ALOX5, CDKN2A, CD44, RRM2, HMOX1, NOX4, AURKA, SLC7A11, TRIB3, VEGFA, TF, ALB, MT1G, STEAP3, ACSF2, SCD, NCF2, CA9, GABARAPL1, GPT2
Column: Table6.XLSX-Figure_1b-Symbol
Caption: Click here for additional data file

Genes (39): PLIN2, TF, HSPB1, ENPP2, RRM2, SLC7A11, HMOX1, ALOX15B, GABARAPL1, TRIB3, EGFR, SLC1A4, MUC1, SLC2A3, TFR2, CD44, BID, PEBP1, ALOX12, NCF2, CDKN2A, PTGS2, SCD, SLC2A1, MTOR, PROM2, MT3, CAV1, MIOX, HILPDA, BNIP3, CYBB, ASNS, NNMT, VEGFA, PML, ALOX5, CA9, DDIT4
Column: Table6.XLSX-Figure_2-AKR1C1
Caption: Click here for additional data file

Genes (40): PTGS2, SCD, VEGFA, TRIB3, PROM2, DDIT4, SLC2A1, CAV1, ASNS, ENPP2, ALOX5, PEBP1, PLIN2, TF, PML, MT3, CD44, SLC7A11, MTOR, RRM2, SLC2A3, NCF2, CDKN2A, HMOX1, TAFAZZIN, ALOX15B, HSPB1, MIOX, SLC1A4, CA9, TFR2, MUC1, NNMT, GABARAPL1, BID, HILPDA, CYBB, ALOX12, EGFR, BNIP3
Column: Table6.XLSX-Figure_2-ENSG00000187134
Caption: Click here for additional data file

Genes (41): TRIB3, MT3, TF, CDKN2A, BID, PTGS2, PML, NCF2, HILPDA, GABARAPL1, ASNS, ALOX5, EGFR, MIOX, SLC2A1, HMOX1, MUC1, TFR2, MTOR, VEGFA, DDIT4, RRM2, NNMT, SLC1A4, PROM2, HSPB1, ALOX15B, CA9, SLC7A11, CD44, CAV1, PLIN2, CYBB, BNIP3, TAFAZZIN, PEBP1, ENPP2, AKR1C1, SCD, ALOX12, SLC2A3
Column: Table6.XLSX-Figure_3b-Tag
Caption: Click here for additional data file

Genes (701): PPM1E, PTGIS, PAPPA2, ELL2, CCDC13, DEGS2, L1CAM, AKR7A3, ACTN2, CFTR, MTCP1, ANXA3, ENTPD8, C1orf116, ADAMTS16, ASRGL1, MT1E, ZBP1, PTHLH, ST6GALNAC5, MPP7, FOXL1, SLC51B, ADAMTS4, CLDN4, ENO2, PROM1, CASR, PKP1, SLC17A9, TRIM63, PLPPR1, ITGA5, SATB2, CAMK2B, APCDD1L, MTTP, COL5A2, DPT, FAP, MCOLN3, CD248, SPINK13, GPAT3, TMEM171, HIF3A, CCNB2, FN1, COL5A1, VSTM2A, MT1X, HP, SLC7A11, CDCA7, SMIM3, EPHA1, SAA2, SYNE4, LRRN4, KCNK2, TOX3, RASSF10, MELTF, SACK1F, PCBP3, FIBIN, LIF, CLMP, SLC2A9, LGALS4, GLYAT, FAM78B, KDF1, CLCNKA, PLEKHG4, ADA, ARHGEF38, ANGPTL4, RELN, BAMBI, CATIP, INSYN1, HAO2, COL3A1, ATP8B3, SH3GL2, XKR4, RALGPS1, SLC12A1, USP2, TACSTD2, LIX1, CACNA2D4, EDAR, LZTS3, SLC43A3, CHIT1, TRIM46, HAPLN1, ASPN, KL, CLMB, ENPP5, BMP7, MAL, TMEM38A, GAD1, GLDC, TNFSF13, MGAT3, HAPLN3, PHEX, HAGHL, SMTNL2, TJP3, TMPRSS2, ALB, HGF, FA2H, BCHE, DACT2, SHISAL1, SERPINE1, ITPKA, MMP19, CLCNKB, PVALB, GXYLT2, ADORA2B, SMIM5, KLK4, DIO1, CLDN3, APLP1, CST6, MTHFD2, ABCB1, CDH22, MMP16, COL1A2, PPARGC1A, CDC20, KCNT2, UNC5D, SIM1, TRIB3, NPM2, RNF43, ADAMTS14, KCNV1, NTM, PIM2, HSF4, PRR16, C11orf96, PPP2R2C, SLC15A2, IL6, CTXND1, ST14, MZB1, FTCD, LNP1, PRLR, MMP9, ADAMDEC1, PACRG, LRRN1, EPO, KIF14, TMEM91, CXCL13, PADI1, FIBCD1, GPR15LG, FBP1, RYR2, SYNGR3, TSHZ2, EEF1A2, CLTRN, HS3ST1, RUNX1, PRR15L, IGF2BP3, PTPRD, KCNK9, NEB, RENBP, PNCK, BTBD16, GFPT2, LIAT1, PDE10A, PAIP2B, PLK1, GTSE1, KCNJ1, PTH1R, TREM1, MYEOV, PTTG1, B4GALNT4, HSD11B1, SLC9A2, SBK1, TMEM174, HMMR, CCDC91, PAEP, EREG, NKD2, KRT17, DNAAF3, TRIM54, ATP6V0A4, SOSTDC1, NSG1, HGFAC, TF, PGF, FUT6, SLC39A14, DIO2, TGFBI, F3, P4HA3, RRM2, CADM4, FGB, IGLON5, DEPDC1, CKMT1B, TMPRSS4, TMEM100, KLHDC8A, IL1R2, HMGCS2, CDA, PPDPFL, PLS1, KLK1, KCTD16, CYP24A1, PTPRN, CHRDL2, F13A1, AQP6, HJURP, NDNF, GALNT11, BASP1, SAA2-SAA4, CYP17A1, CRABP2, SFRP2, SPAG6, COXFA4L2, SCG2, GFRA2, IGFBP1, LDHD, LIPC, SLC13A1, IQGAP3, MEOX2, APOB, FCRL5, FUT3, CKAP2L, ATP6V1B1, TPK1, ABHD11, FGA, KIF2C, TTC9, ITIH3, DLX5, HTRA3, SLC6A19, KIF4A, SLC4A11, IL17RD, PODNL1, PYCR1, ACE2, MEI1, BIRC5, HSD11B2, PDE4C, UPK1B, ERFE, ATP6V0D2, ZNF385B, SEMA7A, ADGRB1, PCCB, SLC15A1, POU2AF1, FOLH1, DPYSL4, IL20RB, TUBA3D, INHBA, CNTN3, IRF6, RDH12, PRIMA1, EFEMP1, SCN2A, CCL18, TMEM252, SPON1, PHYHIPL, NTNG2, GLRB, LUM, GPRC5A, PRR11, EFNA5, DERL3, CHL1, ADAM19, SRPX2, HMGA2, LMTK3, AK7, CDKN3, SLC7A2, CARD14, PCK1, KNG1, CDH11, CDC50B, WFDC5, BEST4, C1QL1, FAM153A, SLC22A7, EPS8L3, LRRC43, DPEP1, AQP1, NEFL, RAB19, TMEM145, GPR143, IL2RA, IL21R, RIMS2, HHATL, COL13A1, MLLT11, INHBE, BEST1, SLC6A20, AIM2, KRT23, NNT, COL7A1, FCRLB, CHDH, DRC7, MYL3, COL5A3, TMEM82, CP, LOXL2, TBX18, STC1, ADAMTS12, ITGB8, SCNN1B, RCN3, ACP5, SLC38A5, PDF, TSPYL2, OXCT1, LYG1, COL22A1, EXO1, FOSL1, SLC6A18, PRRX1, FKBP10, COBL, LBP, ASPM, DPYSL3, PAPPA, CPNE4, OVOL1, CRP, ZNF114, CLDN19, ADGRF1, C1R, AQP2, PRICKLE1, LRRC19, CD70, PCSK6, PLOD2, MYO7B, MAP7D2, MIOX, CHST1, TFR2, TSPAN10, FOXM1, TMED6, SLITRK2, SHISA2, FREM1, PRSS53, PTGS2, PLXNB1, FOXP3, ADGRE1, ADGRG2, CLDN7, SYBU, TEX15, ENAM, UBE2C, CRYM, OCLN, NALCN, VTCN1, FAXC, PLAAT5, CYP4A22, TROAP, INPP5J, PLEKHB1, NKAIN1, NOL4, OGDHL, ABAT, FLRT3, EHF, G6PC1, SCNN1G, MAT1A, NRN1, PLXNB3, IL17RB, MYO5B, TFCP2L1, HOXD11, SCNN1A, GRIN2A, TMEM213, SRPX, CWH43, MYRIP, LOC124903372, IL15RA, IGLL5, COMP, TFAP2A, TAGLN3, CXCL6, KMO, DOK7, POSTN, PCSK1N, SLC2A3, CD163L1, MT3, WDR72, MAP3K7CL, SLC30A2, ADCY8, PIP5K1B, ALDH6A1, PDZRN3, BDH1, NEFM, FABP6, CDC42BPG, LEF1, MARVELD2, SCD5, MAPK4, CCL19, ANGPTL1, CDS1, AMN, ACOT11, SAA1, ZDHHC23, BUB1, NAPSA, GOLGA7B, LRFN5, ACSM1, FNDC10, C1orf210, CARMIL2, SLC34A1, EVC, ALDOB, SLIT2, GPC4, SLC7A5, PTPRH, TMEM52B, RAB25, CPE, LAG3, RAMP1, TREH, COL6A3, ATG9B, ADD2, CLDN11, NEK2, PROC, MS4A1, TPSG1, SOX8, ELOVL2, SLC34A2, MKI67, NICOL1, SCEL, LCN2, ZBTB7C, CKB, DES, RHCG, KIF18B, SLC22A12, CYSLTR2, ENTREP2, MFAP4, DLGAP5, EPN3, ESRP1, SEMA3A, IGFBP3, GGT6, TNFSF14, HRK, ANKRD2, ACAT1, PPFIA4, C1S, DLGAP1, TNNT1, CPXM1, LGALS12, ROR2, MARVELD3, PAH, CES4A, TMEM45A, TUNAR, CD79A, TUBB4A, CYS1, DEFB1, PRRG2, IGFBP5, CKMT1A, PREX2, SORCS3, PLXDC1, BIN1, GALNT16, MT2A, IGFBP6, FOXJ1, SLC12A3, ANLN, SLC16A9, TPX2, METTL27, CYP4A11, COLGALT2, GABRE, F2RL2, KRT7, PANX2, PRDM8, AIF1L, NOG, COL1A1, AURKB, PPP1R14D, SLC16A7, SLC26A7, GPD1L, SLC4A1, C5orf46, FOXQ1, MYBL2, PCP4, BICDL1, PIGR, CCL20, SLC44A4, CCDC181, COL11A1, KIF20A, COL6A2, LRG1, RAB3B, VSIG1, SLC47A2, AJAP1, REG3G, DUSP15, NUF2, TM7SF2, OLFML2B, ARHGAP40, SERPINA1, CDHR2, CPA4, IL12RB2, FOXC1, ELAPOR1, ZMYND10, NPTX2, B4GALNT2, SLC22A6, CCN6, CNTN6, GBA3, NCAM1, KCNK15, SLC22A13, MCHR1, F2, TSPAN1, KIF18A, DBNDD1, RBP4, STEAP3, TMEM92, ST6GALNAC2, EPHA10, VSTM2L, MMP15, SLC13A2, CTHRC1, CLSTN2, IYD, MMP1, CD44, DHRS2, GREM1, SPTBN2, COL10A1, PDGFRL, CCN5, SCIN, PHYHD1, AHRR, SLC22A8, BSPRY, SLC10A2, BNC1, NCAPG, ITGA10, SPRED3, TENM2, GDA, KCNK3, NMRK2, ANO5, LOX, CERCAM, ADAM12, CENPF, FREM2, TDO2, SLC25A48, SYT14, HOGA1, MEDAG, TMC4, TMEM255A, AREG, CLEC2B, AQP9, FGG, WT1, STC2, LGI4, ILDR1, AMACR, CEP55, GPNMB, WFDC2, AKR1C1, PFKFB2, HS3ST2
Column: Table6.XLSX-Figure_7-Tag
Caption: Click here for additional data file

Genes (699): PNCK, C1R, PRR11, SHISA2, BMP7, EPHA10, HSD11B1, COL13A1, ITGA5, ASRGL1, PRRG2, GPC4, COL22A1, SPTBN2, WFDC2, BSPRY, IL21R, ADA, COL5A3, CXCL13, RAB3B, ADAMTS16, FOXJ1, CPXM1, CLMB, RUNX1, SATB2, SRPX2, TMEM82, BICDL1, ENO2, FBP1, PAH, TACSTD2, SLIT2, BUB1, NICOL1, F2, TSHZ2, LIAT1, ZBP1, PPARGC1A, ADGRB1, SLC22A7, CADM4, PCK1, ELOVL2, CST6, FUT3, KLK1, LRRN4, SLC34A1, GBA3, DLX5, PADI1, EFEMP1, LCN2, PTPRH, BNC1, F13A1, NOG, PRIMA1, IGF2BP3, OGDHL, GPR15LG, PAEP, NCAM1, KIF20A, ADAMDEC1, DLGAP1, ENAM, KRT7, KDF1, WDR72, PIM2, LMTK3, CACNA2D4, IGFBP5, COL11A1, CLTRN, MYBL2, CDHR2, TSPAN10, CHST1, PAPPA, NMRK2, SCNN1B, TRIM46, EEF1A2, SLC4A1, GPD1L, UNC5D, TEX15, TPSG1, PCSK1N, SLC25A48, TMC4, DEPDC1, LRRC43, HS3ST2, DPYSL3, TRIM63, ACAT1, TSPAN1, TGFBI, FAM78B, ATP6V0D2, KMO, CCN5, BTBD16, SCD5, ADCY8, TMEM45A, ADGRF1, DPYSL4, LEF1, SCG2, CLMP, PTPRD, PAPPA2, PDZRN3, STEAP3, SPRED3, HAPLN3, LRG1, LGI4, NUF2, ARHGAP40, SLC43A3, APCDD1L, MELTF, CCNB2, HHATL, CLDN4, BAMBI, DACT2, AMACR, TPX2, SLC47A2, ESRP1, KCNK15, MEOX2, ENTPD8, BDH1, AJAP1, MS4A1, PPFIA4, LIF, HMGCS2, EPHA1, HJURP, PPM1E, XKR4, BIRC5, ANLN, GAD1, SLC12A1, AQP6, COL10A1, LIPC, TFAP2A, SLC7A11, FGB, MEDAG, FAM153A, IL6, PRICKLE1, FOSL1, HMMR, OLFML2B, ADAMTS12, KRT23, SLC2A3, RYR2, COXFA4L2, CXCL6, IGFBP1, SLC9A2, INPP5J, CP, F3, SLITRK2, PRRX1, KCNK3, SAA2, KCTD16, NNT, SCN2A, NAPSA, LNP1, WT1, PANX2, CKAP2L, SLC6A19, COL3A1, TREM1, TDO2, ADD2, PPP2R2C, MAP7D2, NTNG2, IRF6, ATP6V0A4, PLXNB1, GTSE1, SLC7A2, SFRP2, HAGHL, CLCNKA, METTL27, DIO2, CDC20, EPS8L3, AIM2, FREM1, MMP9, SACK1F, SLC16A9, PRSS53, CNTN3, PCBP3, CDC42BPG, ST14, ELAPOR1, FUT6, PODNL1, AQP2, KCNK2, PCSK6, AURKB, DERL3, L1CAM, COL5A2, PRDM8, COL1A2, VSTM2A, FOXM1, TBX18, HIF3A, TNFSF14, P4HA3, TMED6, SIM1, SLC15A1, SH3GL2, SAA2-SAA4, ALB, TTC9, MAP3K7CL, DPT, ENPP5, IGFBP3, LDHD, PLS1, SMIM3, SORCS3, CRYM, FREM2, CD70, PLOD2, MT1X, RBP4, GLDC, KIF14, HMGA2, LGALS12, NPM2, SEMA3A, MYRIP, BEST1, ADGRE1, CRABP2, ACTN2, PGF, EPN3, PLXNB3, MCHR1, HAO2, TUBA3D, CCN6, SLC13A2, MIOX, FGA, VTCN1, BIN1, SPAG6, DRC7, IL17RB, GRIN2A, ANKRD2, MYL3, NTM, TMEM213, INSYN1, ZBTB7C, PTTG1, TF, TFR2, EDAR, B4GALNT4, TOX3, ACE2, GOLGA7B, IQGAP3, IL20RB, CCDC181, DES, STC2, NEK2, SCNN1G, CES4A, ACP5, SMIM5, TSPYL2, SRPX, C1orf116, UPK1B, ST6GALNAC5, APLP1, TENM2, RRM2, OVOL1, NPTX2, CKMT1A, TMEM145, CDKN3, COLGALT2, PVALB, FIBIN, MLLT11, NOL4, PDF, SCEL, CYS1, FIBCD1, LOXL2, KIF18B, RDH12, GALNT16, CDA, RASSF10, AK7, CLDN7, IL15RA, CAMK2B, CD79A, PRLR, SLC30A2, MMP15, LYG1, CDS1, FABP6, GDA, CERCAM, IGLL5, IGLON5, KNG1, PFKFB2, SLC4A11, CARMIL2, RELN, KCNV1, COL1A1, STC1, SLC17A9, FOXP3, LBP, COMP, SLC2A9, OCLN, CD44, CPA4, INHBE, FAXC, SLC22A13, ITPKA, GFRA2, FA2H, TMEM52B, LRFN5, CRP, TMPRSS4, MYO7B, IL1R2, ADGRG2, GFPT2, ARHGEF38, TUBB4A, SCNN1A, GXYLT2, VSTM2L, BASP1, CLCNKB, AMN, FKBP10, ATP8B3, CARD14, SERPINE1, NRN1, CDH11, CYP17A1, CLDN19, SYNGR3, MMP1, MKI67, ADORA2B, FCRLB, B4GALNT2, NEFM, TFCP2L1, NALCN, TMEM255A, CDCA7, C11orf96, AQP9, AKR7A3, FCRL5, ROR2, SEMA7A, RAB25, CPNE4, HOGA1, LRRN1, HOXD11, FLRT3, MAT1A, AREG, CLDN11, TMEM92, TM7SF2, MYO5B, TROAP, COL5A1, MFAP4, ANGPTL1, EXO1, DLGAP5, CASR, RIMS2, WFDC5, CYP4A22, HAPLN1, EVC, PREX2, MMP19, CDH22, KCNJ1, CHIT1, SYNE4, KIF18A, REG3G, AQP1, CEP55, SLC22A6, TRIM54, DNAAF3, C1QL1, PPP1R14D, EHF, SAA1, PLEKHB1, ABCB1, SLC44A4, PLPPR1, GLRB, ALDOB, COL7A1, TREH, INHBA, POU2AF1, PDGFRL, HSF4, TMEM252, LOX, MTTP, HGF, ACSM1, TMPRSS2, EREG, SYT14, PAIP2B, DEGS2, MARVELD3, SLC15A2, TMEM38A, TUNAR, LZTS3, MARVELD2, MEI1, RAMP1, PTGIS, FGG, GABRE, SHISAL1, UBE2C, PTGS2, ACOT11, PHEX, AIF1L, CDC50B, FN1, ZDHHC23, HP, ANO5, LGALS4, C1S, PRR16, LIX1, PROM1, CCL18, TMEM171, ADAMTS4, SLC26A7, DHRS2, ILDR1, DOK7, FOXC1, DBNDD1, CHDH, SLC22A8, ZMYND10, TRIB3, SYBU, ITGA10, CHRDL2, MMP16, CCDC13, RHCG, PDE4C, NDNF, PTPRN, FNDC10, CATIP, PYCR1, KCNK9, SLC12A3, ELL2, PDE10A, CYP4A11, MCOLN3, C5orf46, CENPF, SLC51B, MT3, F2RL2, C1orf210, LAG3, SOX8, CKMT1B, ST6GALNAC2, CWH43, FOXQ1, RNF43, RENBP, GGT6, ANXA3, ADAM19, TJP3, GPNMB, MT1E, TPK1, ASPM, CTHRC1, KIF4A, KRT17, PHYHD1, ERFE, ATG9B, HTRA3, FAP, TNNT1, CCL19, SCIN, COBL, SLC22A12, KLHDC8A, G6PC1, ALDH6A1, EPO, ADAMTS14, PCP4, IL2RA, NSG1, SLC39A14, CKB, CLDN3, HRK, CCDC91, APOB, AKR1C1, RALGPS1, POSTN, CYP24A1, MZB1, PRR15L, MPP7, FOXL1, OXCT1, SERPINA1, ITIH3, CCL20, KCNT2, SLC16A7, RAB19, CLEC2B, MTCP1, GPRC5A, IYD, NEFL, ABAT, COL6A3, SMTNL2, PPDPFL, SLC38A5, PLXDC1, SPINK13, COL6A2, ASPN, EFNA5, KIF2C, IGFBP6, TNFSF13, KLK4, TAGLN3, SLC6A20, VSIG1, NKD2, IL12RB2, PLK1, TMEM174, TMEM100, NCAPG, HSD11B2, RFLNA, PKP1, AHRR, ZNF385B, ENTREP2, FTCD, ABHD11, DUSP15, PHYHIPL, BCHE, DIO1, RCN3, KL, GREM1, CNTN6, CYSLTR2, MTHFD2, SLC13A1, PCCB, CPE, SPON1, ATP6V1B1, BEST4, GLYAT, MAPK4, ZNF114, LUM, MYEOV, MT2A, CFTR, DEFB1, MAL, CHL1, PTHLH, FOLH1, CTXND1, USP2, PLAAT5, CD248, GALNT11, HGFAC, PROC, HS3ST1, PACRG, PTH1R, ITGB8, ADAM12, CLSTN2, SBK1, PIGR, IL17RD, SLC34A2, GPAT3, DPEP1, SOSTDC1, SLC6A18, MGAT3, NEB, SLC7A5, ANGPTL4, SLC10A2, LRRC19, CD163L1, GPR143, NKAIN1, PIP5K1B
Column: Table6.XLSX-Figure_7-Symbol
Caption: Click here for additional data file

Genes (205): DEPDC1, NUF2, ABCB1, EPO, SLC34A1, SH3GL2, KIF4A, CD44, ANGPTL4, NEFL, IL2RA, ENTPD8, LRG1, GAD1, GLRB, SERPINE1, SLC12A3, ENAM, COL1A1, ACE2, KIF18B, LCN2, AREG, SLC47A2, GTSE1, RAB25, ADAMTS14, CCL19, ASPM, PTGS2, SERPINA1, CXCL13, CEP55, F2, F2RL2, IGFBP3, SLC13A1, EXO1, IL6, KRT7, KIF14, SCG2, TNNT1, GREM1, CLDN7, CENPF, ASPN, ITGA5, CP, RYR2, PAPPA, GRIN2A, TF, CAMK2B, BIN1, TPX2, POSTN, MT2A, COLGALT2, PLK1, BMP7, OCLN, KMO, ADA, COL5A1, CDA, FGA, SLC10A2, FA2H, SEMA3A, IRF6, SLC6A19, MMP9, NEK2, PVALB, NOG, CHL1, F13A1, CCNB2, CDH11, MCHR1, SLC15A1, BCHE, MYL3, NCAM1, LEF1, COL1A2, RRM2, CTHRC1, KIF20A, FTCD, SCNN1B, BIRC5, LUM, CDKN3, ADCY8, RBP4, LIPC, PRRX1, TFAP2A, PTHLH, SCNN1A, HMGCS2, IQGAP3, RHCG, SLC2A9, DLGAP5, EPHA1, AQP1, PLOD2, HGFAC, ADORA2B, SPTBN2, CLCNKA, KCNJ1, COL6A2, G6PC1, KNG1, ACP5, ALDOB, CDH22, PAH, ADAMTS4, IGFBP1, ITIH3, F3, LIF, COMP, PCK1, PROC, CFTR, SLC12A1, COL7A1, PROM1, FGG, FOXM1, RELN, HAO2, COL10A1, CCL20, COL6A3, CLDN4, DPT, COL22A1, MYBL2, WT1, MMP1, FOXP3, EFNA5, IGFBP5, NTNG2, CASR, BEST1, SPON1, LOX, P4HA3, STC2, ESRP1, TGFBI, CXCL6, AURKB, HJURP, SLC15A2, CRP, FAP, ACTN2, SLC4A1, PGF, COL5A2, HP, MKI67, NCAPG, TROAP, COL13A1, COL5A3, FN1, CLDN19, KIF18A, IL21R, HMGA2, FGB, HMMR, APOB, CLCNKB, C1S, ENO2, PTTG1, CDCA7, UBE2C, SCNN1G, BUB1, ANLN, HGF, SAA1, CLDN3, COL3A1, PRR11, ADAM12, COL11A1, CKAP2L, SLC16A9, ALB, CDC20, KIF2C, AQP2
Column: Table6.XLSX-Figure_8-name; Table6.XLSX-Figure_8-shared_name
Caption: Click here for additional data file

Paper: PMC8804361
